Paper: PMC10249216
Source: Rummagene, which extracts columns of genes from supplementary tables. Genes are given as human symbols even where the study used another organism, and not in the table's order.

Column: 12929_2023_935_MOESM1_ESM.pdf-2-Mouse
Caption: 480 Instrument II. Relative expression of gene mRNA was calculated using the expression of **1**  Additional file 1: Figure S1.Measurement of disease activity index over a 14-day period in DSS treated mice with or without A. muciniphila treatment.Immunohistochemistrystaining of anti-F4/80 antibody in the mouse distal colonic tissues as described in the Additional file 1: Supplemental Methods. Results represent the means±SD. The two-tailed Student’s t-test was used for statistical analyses of two-group comparisons. *P < 0.05 and **P < 0.01 versus controls.>. Figure S2.qRT-PCR analysis of CREBH mRNA expression in the ileum of WT micepre-treatment with A. muciniphilaor Vehfollowed by DSStreatment for 14 days as described in the Methods.Body weights of the CREBH-KO micepre-treated with A. muciniphilaor Vehfollowed by DSStreatment for 14 days as described in the Methods. Results represent the means±SD. The two-tailed Student’s t-test was used for statistical analyses of two-group comparisons. *P < 0.05 and **P < 0.01 versus controls.>. Figure S3.qRT-PCR analysis of mRNA expression of CLDN2 in Caco2 cells treated with TNFαfor 12 and 24 hrs, respectively.qRT-PCR analysis of mRNA expression of CLDN2 in Caco2 cells treated with IL-1βfor 24 and 48 hrs, respectively.qRT-PCR analysis of mRNA expression of CLDN5, CLDN8, OCLN, and ZO-1 in Caco2 cells transfected with mock vectoror vector expressing constitutively active CREBHfor 48 hrs.qRT-PCR analysis of mRNA expression of CLDN5, CLDN8, OCLN, and ZO-1 in Caco2 cells transfected mock or constitutively active CREBHfor 48 hrs and treated with or without TNFαfor 24 hrs. Results represent the means ± SD. The two-tailed Student’s t-test was used for statistical analyses of two-group comparisons. *P < 0.05 and **P<0.01 versus controls. >. Figure S4.qRT-PCR analysis of mRNA expression of IGF1R in Caco2 cells transfected with mock vectoror vector expressing constitutively active CREBHfor 48 hrs.qRT-PCR analysis of mRNA expression of IGF1R in Caco2 cells transfected mock or constitutively active CREBHfor 24 h followed by additional 24 h treatment with TNFα.The non-outlined microscopy images of the wounded Caco2 cell monolayer shown in Figure 4F. Results represent the means ± SD. The two-tailed Student’s t-test was used for statistical analyses of two-group comparisons. **P < 0.01 versus controls. >. Figure S5.qRT-PCR analysis of mRNA expression of IGFBP1 and IGFBP4 in the colon tissues of the WT and CREBH-KO mice treated with DSSor vehiclein drinking water for 14 days.qRT-PCR analysis of mRNA expression of IGFBP1 and IGFBP4 in Caco2 cells transfected with mock vectoror vector expressing constitutively active CREBHfor 48 hrs.miR-143-3p and miR-203-3p response elements within the 3’- UTR of human, rat and mouse IGFBP5 mRNA predicted by TargetScan 7.2.Expression of miR-203-3p in the ileums of WT and CREBH-KO mice treated with either Vehor TNFα for 5 hrs.mRNA expression of IGFBP5 in Caco2 cells treated with mockor TNFαfor  [...]
Genes (9): CLDN1, CLDN2, CLDN3, CLDN5, CLDN8, IGFBP1, IGFBP4, OCLN, TJP1

Column: 12929_2023_935_MOESM1_ESM.pdf-3-IGF1R
Genes (13): CLDN1, CLDN2, CLDN3, CLDN5, CLDN8, CREB3L3, IGF1R, IGFBP1, IGFBP4, IGFBP5, IL6, OCLN, TJP1
